Paper: PMC8137990
Gene lists read by software from the paper's tables and supplementary files (Rummagene). Names were converted to human gene symbols, whatever the organism studied; row order is not kept.

Column: Table_1.xls-RNA-seq_Tregs_OSCC_vs_Control-Unnamed_1; Table_1.xls-RNA-seq_Teff_OSCC_vs_Control-Unnamed_1
Caption: as CD74, IL-9, TBX21 (Tbet), CXCL16, CD70 and GZMA ( Figure 5B ) ( **Supplementary Table**)  Click here for additional data file
Genes (485): CDC42, NMI, CLEC4C, LCK, IL19, DGKZ, IFNA7, UBE2N, TLR6, CDK2, PTGDR2, IRF5, IL6R, IL18R1, BMP2, CBLB, LAT, FCER1A, SYK, CLEC7A, IL12A, IL23A, IL33R, MX2, VEGFA, IFNA4, NODAL, S1PR1, POU2F2, IL2RB, IL21R, EIF2AK2, STING1, TLR3, CD1C, XCR1, NFATC2, TLR10, CEBPA, MAP3K7, CCL19, TICAM1, SLC11A1, IRF8, TOLLIP, MMP9, CCL7, TGFB2, ICOS, LAG3, CD80, IL4R, IL2RG, MAP2K3, CD5, RELA, TLR2, PRF1, IRAK1, IFITM1, IFNGR1, TNFSF12, ADAR, IFNG, NOD1, INHBA, IFI44, MET, TIMP1, PML, SFTPD, BMP6, MAF, EOMES, NFKBIA, IFNAR2, IL24, IL12B, IFNA5, CD81, AIMP1, ITGA1, STAT4, TBX21, IRGM, IL25, BLNK, ICAM1, IRAK4, EGR3, NFATC3, IL9R, BTLA, HDAC9, TLR9, CCL25, GBP1, CXCL5, IFI27, CCL1, RELB, TNFRSF18, CD274, TNFRSF11B, TYK2, TBK1, ZBTB22, TLR4, MBL2, TGFB3, RIGI, CCL4, LIF, IRF2BP1, MYC, ISG15, CXCL3, CD180, CD74, STAT2, VCAM1, RNF128, CCR9, HLA-DPA1, NOS2, IRAK2, CASP1, ITGAM, IL12RB2, LEP, FADD, HIF1A, ERBB2, CCL22, CCL28, UTS2, IL1R1, JAK1, IL11, RIPK2, MS4A1, IFNA1, GZMA, CD40LG, CD8A, IRF7, IL7, CRP, CD209, ISG20, IL18, ID2, JUN, XCL1, CCL16, OAS2, IFI16, LYN, CSF2RA, CXCL11, IL20, EGR1, LGALS3, TNFRSF14, MAP3K1, HLA-DMA, CD70, IL21, SOCS1, METTL26, IFITM3, IFIT2, IFI44L, CXCL1, CXCR3, STAT6, AICDA, CD7, PTGER2, TNFRSF1A, MMP3, LYZ, IL17A, CCL20, CCR7, IL9, IL10RB, HSPD1, PPBP, IFNA2, LRP1, TNFSF10, IL17F, NFKB1, IL17B, ADIPOQ, TICAM2, IRF3, IFNB1, C3, CCL24, APCS, IL22, NR4A1, MSTN, PSME1, CMKLR1, PTGS2, CCRL2, SOCS5, IFNE, CSF2, NFRKB, CD86, TLR5, OAS1, NR3C1, CAV1, TGFB1, CD4, STAT5A, SPP1, RAG1, HLA-E, CSF1R, BMP4, NLRP3, IL2RA, TAP1, ADA, IFNW1, CCL11, FOXP3, INHA, CCR2, TNFSF13B, EGR2, IL17C, PPIE, IFI6, GFI1, IL16, IL12RB1, BST2, TNF, CXCL6, STAT1, NR4A3, HLA-C, ELK1, JAK3, IFNAR1, IL3, HLA-B, FPR1, IFITM2, TYMP, IGF1, IFNA8, CCL8, TGFA, ITGB2, SIGIRR, CXCL13, CXCR5, IL27RA, PDCD1, CXCR2, OSM, GZMB, CCR10, KNG1, MICB, MPO, CD28, IL1R2, TRAF6, IL17RA, TIRAP, CTLA4, RORA, IFNA21, IL1RN, IRF1, IL1A, IL31, CXCL12, EBI3, VEGFD, IKBKB, CCL18, PRKCZ, FBRSL1, VAV1, CXCL8, THBS1, IL11RA, PTPRC, CCR6, CD1D, TNFRSF8, CD14, CXCL10, THPO, TNFRSF4, IL5RA, CD3E, C5, CD27, CCR4, CCL26, MAPK8, CXCR4, ZNF446, MAPK1, KIAA0586, FOS, CASP8, BCL2L1, GPI, HLA-A, FOXP1, BMP7, IFIH1, CD47, DPP4, TAPBP, PPARG, IL3RA, IGSF6, TRAF3, CSF1, IL17RE, NFKB2, CHUK, IFNA14, MX1, IRF4, IL4, MPL, TNFRSF10A, C3AR1, IFNA16, CCL13, IL1B, IFI30, NFATC1, CCL17, IL33, CCR3, HAVCR2, PELI1, RUNX3, CD3D, TNFSF13, IL13RA1, SELE, TP53, ACKR2, TNFRSF9, IL31RA, MIF, FLT3, CCR1, BCL6, CDKN1B, IL10, TNFSF4, BCL2, F3, IL22RA2, IRF9, SH2D1A, RUNX1, STAT3, MICA, CD3G, EGF, IFNGR2, IL18RAP, IFNLR1, GATA3, PPARA, JAK2, TP53INP1, IL23R, MAP3K2, CD1B, TLR1, TAP2, KITLG, IL13, CXCR6, RFX1, PSME2, CDKN1A, SELL, NOTCH1, CCL21, IL20RB, CCR8, CSF3, IL6, FASLG, NOD2, CCL27, THAP3, NCK1, CEBPB, CCL15, CLEC4E, IFNA6, REL, HMGB1, HLA-G, TNFSF11, IFIT3, IL10RA, CKLF, SOCS3, TNFSF14, IFIT1, LEPR, FOSL1, CD44, LY96, CRLF2, CD2, IL5, CXCL2, ZBTB7B, CSF3R, EGFR, IRF6, CD276, BTK, CCL3, CCR5, CXCR1, CX3CL1, NR2C2, SLIT2, CCL14, CIITA, IFNL1, FCER2, TLR8, CXCL14, PRKRA, IL17RB, CXCL16, C5AR1, FAS, LTB, FLT3LG, ITCH, CCL5, CCL2, IL2, IL27, TXLNA, IL15, PPIL2, CD40, CX3CR1, RORC, CXCL9, IL7R, CD1A, CCL23, PRKCG, ACKR4, LTA, TLR7, RAC1, LY86, MYD88, CNTF, TNFSF8, IL1RAP, IRF2, IFNK, FCGR1A, IDO1, ACKR3
